Paper: PMC7909521
Gene lists read by software from the paper's tables and supplementary files (Rummagene). Names were converted to human gene symbols, whatever the organism studied; row order is not kept.

Column: nutrients-13-00288.nxml--Gene
Caption: forward and reverse primers and a 0.135-ng/µL cDNA template. All primers (Eurogentec, Seraing, Belgium, **Table 1**)  Primers used for RT-PCRCCL2CCR2F4/80NLRP3TNFαRPS29RPL19
Genes (5): CCL2, CCR2, NLRP3, RPL19, RPS29
